Paper: PMC7936218
Source: Rummagene, which extracts columns of genes from supplementary tables. Genes are given as human symbols even where the study used another organism, and not in the table's order.

Column: main.nxml--Items
Caption: Compared with the control group (**Table 6**)  Effects of dietary squalene supplementation on the hepatic gene expression level of diquat-challenged broilersCONNrf2Keap1HO1NQO1GPX1SOD1Bcl-2BaxCASP3XIAP
Genes (6): SOD1, GPX1, CASP3, BCL2, XIAP, NQO1
